Paper: PMC6508920
Source: Rummagene, which extracts columns of genes from supplementary tables. Genes are given as human symbols even where the study used another organism, and not in the table's order.

Column: pone.0207050.s004.xlsx-Sheet1-Unnamed_1
Caption: 321/58 (LA-BM), and 243/49 (BP-BM) DEGs with decreased/increased expression level, respectively (Fig 2A, S2, **S3**)  The differently expressed genes detected between LA and BM.(XLSX)  Click here for additional data file
Genes (291): ABCA10, ABHD18, ACKR3, ACSS3, ADAM12, ADGB, AGRP, AHCTF1, AHI1, AK7, AK9, AKAP9, ANGPTL2, ANKRD10, ANKRD31, ANKRD33, ANKS1B, ANO2, ANO3, ANO6, APELA, APOLD1, ARFGAP3, ARHGAP6, ARL11, ARPP21, ASPA, ATF3, ATR, ATRX, BACE2, BAIAP2L1, BCL2L1, BDP1, BIK, BMP3, BRWD1, BTBD8, C1QL3, C1QL4, CA9, CACNA1D, CALD1, CCDC180, CCDC39, CCDC81, CCN1, CCPG1, CD2AP, CD83, CDC14B, CDH9, CEMIP, CEP135, CFAP210, CFAP43, CFAP46, CFAP57, CFAP69, CFAP74, CFAP99, CGNL1, CHEK2, CHRNA4, CILP2, CIMAP1A, CIRSR, CLIC6, CLK4, CNTNAP1, COL16A1, COL4A4, CPLX3, CPN1, CRISPLD1, CST3, CYP19A1, DBF4, DIDO1, DNAAF4, DNAH12, DNAJA4, DSP, EIF5B, EN1, ENKUR, ENO2, ENPP2, ERC2, ERICH5, FAM184A, FAM3B, FAM47E, FER, FEV, FGL2, FHIP1A, FILIP1, FOLR3, FOS, FOXA1, FREM3, FRMPD2, GNB5, GNG11, GOLGA4, GPR149, GPSM2, GRIA2, GRIA3, GUF1, GULP1, GXYLT1, HACD1, HECTD2, HOATZ, HOOK1, ICA1, IFT140, IGLL5, INTS6, ITGA1, ITGBL1, ITPK1, JUN, JUND, KATNIP, KIF16B, KITLG, KL, LONRF3, LRAT, LRP2, LTB4R, LUC7L3, MAP7, MAP9, MARCHF5, MBNL2, MC4R, MELTF, MMP24, MMRN2, MPP4, MPZ, MRTFB, MSMB, MSX2, MYO5B, MYT1L, NDNF, NEDD4, NEXN, NFIB, NKTR, NOS2, NPNT, NPPC, NR4A1, NR4A3, NRN1, NYNRIN, OAS2, OGN, OSBPL6, OTX2, PACSIN2, PAX2, PCM1, PGLYRP2, PLA2G4B, PLCB1, PLEKHA5, PLEKHA7, PMAIP1, PNISR, PPIL6, PPP3CA, PPP4R4, PPP6R3, PRICKLE4, PRKCZ, PRL, PRLR, PROCA1, PRP4K, PRSS12, PSCA, PTGDS, PYGM, RALYL, RAP1GDS1, RAPGEF4, RASA2, RASGRP1, RBM47, REPIN1, RFX3, RGS1, RGS12, RGS22, RIBC2, RLBP1, ROGDI, RORB, RPGR, RPS20, RPS6KA5, RTN4, SAXO2, SBF2, SCN5A, SCNN1A, SESN1, SFSWAP, SIGLEC1, SLC12A8, SLC13A4, SLC17A8, SLC1A3, SLC2A11, SLC2A12, SLC2A9, SLC35G1, SLC5A7, SLC6A13, SLC6A2, SLC6A4, SLCO1C1, SMAD6, SMC3, SMCHD1, SOCS3, SOCS6, SOD3, SPAG17, SPATS2L, SPEF2, SPON2, SPRR3, SREK1, SSX2IP, STEAP1, STOX1, STX2, STXBP5L, SYT10, TCF24, TEKT1, TEKT4, TEP1, TF, TFPI2, TH, THOC2, TIMP4, TLCD4, TMEM61, TMEM68, TMPRSS15, TPH1, TPH2, TRANK1, TRIP11, TRPC4, TRPM1, TRPM3, TTF1, TTR, TUT4, TUT7, UBB, UCN3, UNKL, USP42, USP8, UTS2R, VGF, VIP, VWA5A, WDPCP, WDR17, ZBBX, ZBTB16, ZDHHC14, ZFC3H1, ZFP36, ZMYND11, ZNF280D, ZNF654, ZP1

Column: pone.0207050.s003.xlsx-Sheet1-Unnamed_1
Caption: (LA-BP), 321/58 (LA-BM), and 243/49 (BP-BM) DEGs with decreased/increased expression level, respectively (Fig 2A, **S2**)  The differently expressed genes detected between LA and BP.(XLSX)  Click here for additional data file
Genes (123): ABHD2, ABT1, ACKR3, ADAMTS17, ADAMTS8, ADSS2, AGRP, ALDH1A1, ANGPTL2, ARHGEF3, ATF3, ATP13A5, ATP5IF1, BCAS1, BFSP1, C16orf89, C21orf91, CA9, CCDC112, CCDC3, CCDC71L, CCN2, CD79A, CDH19, CDKN2B, CEMIP, CHAC1, CIMAP3, CISH, CLIC6, CMTM5, COL1A1, CPNE7, CST3, DRC10, DSP, DST, DUSP28, ELN, ENPP2, FAM53B, FGD6, FGFR2, FGL2, FHIP1A, FKBP5, FOLR3, FOSB, FRY, GCOM1, GNG11, IGLL5, IRF6, ISM2, ITIH2, KCNJ13, KL, KRTAP4-9, LAMA5, LRAT, LTB4R, MGST2, MMRN2, MOSPD2, MRPL52, MSMB, MSX2, MTLN, NPNT, NPVF, OMG, PIPOX, PKHD1, PMAIP1, POSTN, PPFIBP2, PPIL6, PROCA1, PRSS12, PTGES, RBM47, RCVRN, RDH10, RGS22, RIPK4, SCN4A, SCN5A, SCNN1A, SESN1, SFRP1, SHROOM3, SIGLEC1, SLC12A8, SLC13A1, SLC14A2, SLC16A12, SLC23A1, SLC2A12, SLC2A9, SLC35G1, SLC67A1, SLC6A13, SLC7A10, SLCO1C1, SOCS6, SOD3, TEP1, TF, TIMP4, TMEM255B, TMEM68, TMEM72, TNFRSF6B, TP53INP1, TRPM1, TTLL7, TTR, UCN3, VILL, WWC2, ZBTB4, ZP1, ZSWIM2

Column: pone.0207050.s006.xlsx-Sheet1-Gene_Symbol
Caption: LA-vs-BP, LA-vs-BM and BP-vs-BM with 9 TFs were shared by more than one comparison (**S5 Table**)  Differently expressed transcription factors.(XLSX)  Click here for additional data file
Genes (28): BDP1, EN1, FEV, FOS, FOSB, FOXA1, FOXJ1, IRF6, JUN, JUND, MSX2, MYB, MYOD1, NFIB, NR4A1, NR4A3, OTX2, PAX2, PER2, PRDM12, PRDM16, RFX2, RFX3, SMAD6, TTF1, ZBTB16, ZBTB4, ZNF654

Column: pone.0207050.s005.xlsx-Sheet1-Unnamed_1
Caption: and 243/49 (BP-BM) DEGs with decreased/increased expression level, respectively (Fig 2A, S2, S3 and **S4**)  The differently expressed genes detected between BP and BM.(XLSX)  Click here for additional data file
Genes (251): AADACL4, ABCA12, ABCA13, ACKR3, ADAMTS17, ADAMTS7, ADAMTS8, ADGRV1, ADO, ADSS2, AK7, AKAP5, ALMS1, ANKFN1, ANKRD33, ANO6, APOLD1, ARHGAP40, ARHGEF16, ARPP21, ATF3, ATP6V1A, BACE2, BCL2L1, BFSP1, BMP3, BTG1, C1QL3, C1S, C8B, CA9, CAPN6, CCDC13, CCDC170, CCDC180, CCDC3, CCDC30, CCDC81, CCN1, CCN2, CD44, CD79A, CEMIP, CEMIP2, CFAP100, CFAP43, CFAP46, CFAP69, CFAP73, CFAP74, CFAP99, CFD, CHAD, CIMAP1A, CIMAP3, CIMIP5, CLIC6, CNTNAP1, COL4A4, CPN1, CRISPLD1, CST3, CX3CL1, CXCL12, DIO2, DNAAF6, DNAH5, DNAJA4, DRC1, DRC10, DRC11, DRC7, DSG2, DSP, DUSP1, EIF5B, ELN, EN1, ENKUR, ENPP2, EPS8L2, ERICH5, ESPN, F13A1, FAM107A, FAM3B, FEV, FHIP1A, FLVCR1, FOLR3, FOS, FOXJ1, FRMPD2, FXYD2, GABRD, GDF11, GLDN, GLIPR1, GNG11, GPC4, GPR156, GRP, HCN2, HECTD2, HEXB, HOATZ, HYDIN, IGF2, IL1R1, IQCH, ITGA1, ITGA10, ITGBL1, ITIH2, KCNG1, KL, KRT5, KRT6C, KRT75, LAMA5, LEPR, LMNTD1, LRAT, LRP11, LRP2, LTC4S, MIP, MMP24, MPZ, MSMB, MSX2, MTLN, MYB, MYO5B, MYO5C, MYOD1, NDNF, NEK10, NFKBIZ, NPNT, NR4A1, NR4A3, NYNRIN, OCA2, OGN, OTX2, OVCH1, PAX2, PER2, PIPOX, PKP2, PLEKHA7, PLEKHH1, PLVAP, PMP2, POLR2B, PPIL6, PPP1R1C, PPP1R36, PRDM12, PRDM16, PRL, PROCA1, PRSS12, PTGDS, PTPN2, PXYLP1, QRICH2, RBM47, RDH10, RELT, REM1, RFX2, RGS1, RGS22, RIPK4, RLBP1, RNASEL, RTKN2, S100A6, SAMD15, SAXO2, SCN4A, SELENOT, SERPING1, SERTAD4, SFRP1, SFTPC, SGK1, SLC11A1, SLC12A8, SLC13A3, SLC14A2, SLC16A12, SLC16A9, SLC18A2, SLC22A15, SLC22A6, SLC23A1, SLC25A30, SLC2A10, SLC2A11, SLC2A12, SLC2A9, SLC35G1, SLC41A1, SLC6A13, SLC6A2, SLC6A4, SLC7A10, SLCO1C1, SLCO5A1, SMPD3, SOCS3, SOD3, SPACA9, SPAG17, SPAG6, SPEF2, STC2, STEAP1, STOX1, STXBP5L, TCF24, TEKT1, TEKT4, TENT5A, TF, TFPI2, TGFB3, TH, TMEM114, TMEM255B, TMEM68, TPD52L1, TPH1, TPH2, TPTE2, TRIB1, TRPC4, TRPM1, TRPM3, TSNAXIP1, TTR, USP49, UTS2B, VILL, WDPCP, WWC2, ZBBX, ZBTB4

Column: pone.0207050.s007.xlsx-Sheet1-S6_Table_Primer_sequences_used_for_quantitative_PCR_validation
Caption: consistencies validated the results of RNA-Seq analysis. Primer sequences for qPCR were shown in **S6 Table**  Primer sequences used for quantitative PCR validation.(XLSX)  Click here for additional data file
Genes (23): ACKR3, CEMIP, DSP, FHIP1A, FOLR3, GRIA2, HECTD2, ITGBL1, MYO5B, NDNF, NFIB, NPNT, PRL, PRSS12, SAXO2, SLC2A11, SLC6A2, SOD3, SYT10, TF, TH, TRPM3, UCN3
